Paper: PMC5465565
Gene lists read by software from the paper's tables and supplementary files (Rummagene). Names were converted to human gene symbols, whatever the organism studied; row order is not kept.

Column: 13073_2017_444_MOESM2_ESM.csv--SCN1A; 13073_2017_444_MOESM1_ESM.docx-3-Gene
Caption: may play a role in febrile seizures see Additional file 1 and Additional files **2**  List of known febrile seizure genes. (CSV 64 bytes)
Genes (9): SCN2A, GABRD, SCN1B, SLC12A5, CACNA1H, GABRG2, HCN2, SCN9A, ADGRV1

Column: 13073_2017_444_MOESM3_ESM.csv--SLC30A1
Caption: play a role in febrile seizures see Additional file 1 and Additional files 2, **3**  List of zinc transporter genes. (CSV 189 bytes)
Genes (22): SLC39A6, SLC39A9, SLC30A6, SLC30A3, SLC30A10, SLC39A2, SLC39A7, SLC39A5, SLC30A4, SLC39A10, SLC39A12, SLC30A9, SLC39A4, SLC39A11, SLC39A1, SLC30A5, SLC30A7, SLC39A13, SLC30A8, SLC39A14, SLC30A2, SLC39A8

Column: 13073_2017_444_MOESM4_ESM.csv--TSC2
Caption: role in febrile seizures see Additional file 1 and Additional files 2, 3 and **4**  List of genes associated with epilepsy. (CSV 509 bytes)
Genes (80): DEPDC5, CHRNB2, EPM2A, PNKP, LAMC3, GRIN2A, MECP2, PAFAH1B1, DNM1, PLCB1, SLC2A1, FLNA, GABRB3, CSTB, TUBB2A, SLC35A2, DCX, ALG13, GRN, SYN1, CHD2, KCNQ3, PNPO, SLC25A22, KCNT1, STXBP1, GABRA1, HNRNPU, CHRNA4, PRRT2, TBC1D24, SZT2, ARHGEF9, KCNB1, MBD5, SCARB2, NHLRC1, ZDHHC9, CNKSR2, SCN8A, UBE3A, FOXG1, CHRNA2, KCNQ2, CACNA2D2, SYNGAP1, ST3GAL3, ARX, GOSR2, CDKL5, DOCK7, ATN1, EFHC1, SIK1, CTSF, TSC1, GRIN2B, CHRNA7, ARFGEF2, PRICKLE1, HCN1, CACNA1H, WWOX, CACNA1A, PCDH19, GNAO1, SLC6A1, NAPB, BRAT1, MEF2C, KCNA2, GRIN1, AKT3, KCNC1, RELN, LGI1, DNAJC5, SLC13A5, SPTAN1, CLN6
